Paper: PMC11750931
Source: Rummagene, which extracts columns of genes from supplementary tables. Genes are given as human symbols even where the study used another organism, and not in the table's order.

Column: 12011_2024_Article_4194.nxml-Table_2-Gene_symbol
Genes (11): BAX, TNF, TP53, CASP8, FAS, CASP3, BCL2, DFFA, TNFRSF1A, CASP9, BID
